Source: Rummagene, which extracts columns of genes from supplementary tables. Genes are given as human symbols even where the study used another organism, and not in the table's order.

Genes (273): ABL1 AHR APC APEX1 AR ARID3A ARNT ATF1 ATF2 ATF3 ATF4 ATF5 ATF6 ATM BCL6 BMAL1 BRCA1 BTF3 CDX1 CDX2 CEBPA CEBPB CEBPD CEBPE CEBPZ CIITA CLOCK CREB1 CREB5 CREBBP CREM CTCF CTNNB1 CUX1 DDIT3 DNMT1 DNMT3A E2F1 E2F3 E2F4 E2F6 EGR1 ELF1 ELK1 EP300 EPAS1 ERCC2 ERG ESR1 ESR2 ESRRA ETS1 ETS2 ETV4 EWSR1 EZH2 FLI1 FOS FOSL1 FOSL2 FOXA1 FOXA2 FOXD3 FOXF2 FOXM1 FOXO1 FOXO3 FOXO4 FOXP2 FOXP3 FOXQ1 GATA1 GATA2 GATA3 GATA4 GFI1 GLI1 GLI2 HDAC1 HDAC2 HDAC3 HDAC4 HDAC5 HDAC7 HDAC9 HDGF HES1 HIC1 HIF1A HIPK2 HIVEP2 HMGA1 HNF1A HNF4A HOXA1 HOXA10 HOXA9 HOXB7 HSF1 HSF2 IKBKB ILF3 ING1 ING4 IRF1 IRF2 IRF3 IRF7 IRF8 IRF9 JUN JUNB JUND KAT2B KLF10 KLF2 KLF4 KLF5 KLF6 KLF8 LEF1 LMO2 LMX1B MAF MAZ MBD1 MBD2 MECP2 MEF2A MEF2C MEF2D MEN1 MITF MSC MSX2 MTA1 MTF1 MYB MYBL2 MYC MYCN MZF1 NANOG NCOA3 NCOR1 NF1 NFATC1 NFATC2 NFE2L2 NFIC NFIL3 NFKB1 NFKB2 NFKBIA NFYA NFYB NFYC NKX3-1 NPM1 NR0B2 NR1H4 NR1I2 NR2F1 NR3C1 NR3C2 NR4A1 NR5A1 NRF1 OTX2 PARP1 PAX2 PAX3 PAX5 PAX6 PAX8 PBX2 PGR PIAS1 PITX1 PITX2 PML POU1F1 POU2F1 POU2F2 POU5F1 PPARA PPARD PPARG PPARGC1A PRDM1 PROX1 PTTG1 RARA RB1 RBMX REL RELA REST RFX1 RFX5 RFXANK RFXAP RUNX1 RUNX2 RUNX3 RXRA SALL4 SATB1 SF1 SFPQ SIRT1 SMAD3 SMAD4 SMAD7 SMARCA4 SNAI1 SNAI2 SOX10 SOX17 SOX2 SOX4 SOX6 SOX9 SP1 SP2 SP3 SP4 SPDEF SPI1 SREBF1 SREBF2 SRF SRY STAT1 STAT2 STAT3 STAT4 STAT5A STAT5B STAT6 TAL1 TBP TBX21 TCF3 TCF4 TCF7L2 TFAP2A TFAP2C TFAP4 TFCP2 TFDP1 TP53 TP63 TP73 TRERF1 TWIST1 TWIST2 USF1 USF2 VDR VHL WT1 WWTR1 XBP1 YBX1 YY1 ZBTB16 ZBTB7A ZEB1 ZEB2 ZFP36 ZNF148 ZNF382
Column: 41467_2023_39210_MOESM10_ESM.xlsx-classical_monocytes-Unnamed_2
Caption: and MYC targets, regulating cell cycle and proliferation, and their associated genes, e.g., PCNA, MKI**6**  Supplementary Dataset 6

Genes (278): ABL1 AHR APC APEX1 AR ARID3A ARNT ATF1 ATF2 ATF3 ATF4 ATF5 ATF6 ATM BCL6 BMAL1 BRCA1 BTF3 CDX1 CDX2 CEBPA CEBPB CEBPD CEBPE CEBPZ CIITA CLOCK CREB1 CREB5 CREBBP CREM CTCF CTNNB1 CUX1 DDIT3 DNMT1 DNMT3A E2F1 E2F3 E2F4 E2F6 EGR1 EGR2 ELF1 ELF3 ELK1 EP300 EPAS1 ERCC2 ERG ESR1 ESR2 ESRRA ETS1 ETS2 ETV4 EWSR1 EZH2 FLI1 FOS FOSL1 FOSL2 FOXA1 FOXA2 FOXD3 FOXF2 FOXM1 FOXO1 FOXO3 FOXO4 FOXP2 FOXP3 FOXQ1 GATA1 GATA2 GATA3 GATA4 GATA6 GFI1 GLI1 GLI2 HDAC1 HDAC2 HDAC3 HDAC4 HDAC5 HDAC7 HDAC9 HDGF HES1 HIC1 HIF1A HIPK2 HIVEP2 HMGA1 HNF1A HNF4A HOXA1 HOXA10 HOXA9 HOXB7 HSF1 HSF2 IKBKB ILF3 ING1 ING4 IRF1 IRF2 IRF3 IRF7 IRF8 IRF9 JUN JUNB JUND KAT2B KLF10 KLF2 KLF4 KLF5 KLF6 KLF8 LEF1 LMO2 LMX1B MAF MAZ MBD1 MBD2 MECP2 MEF2A MEF2C MEF2D MEN1 MITF MSC MSX2 MTA1 MTF1 MYB MYBL2 MYC MYCN MZF1 NANOG NCOA3 NCOR1 NF1 NFATC1 NFATC2 NFE2L2 NFIC NFIL3 NFKB1 NFKB2 NFKBIA NFYA NFYB NFYC NKX3-1 NPM1 NR0B2 NR1H4 NR1I2 NR2F1 NR2F2 NR3C1 NR3C2 NR4A1 NR5A1 NR5A2 NRF1 OTX2 PARP1 PAX2 PAX3 PAX5 PAX6 PAX8 PBX2 PGR PIAS1 PITX1 PITX2 PML POU1F1 POU2F1 POU2F2 POU5F1 PPARA PPARD PPARG PPARGC1A PRDM1 PROX1 PTTG1 RARA RB1 RBMX REL RELA REST RFX1 RFX5 RFXANK RFXAP RUNX1 RUNX2 RUNX3 RXRA SALL4 SATB1 SF1 SFPQ SIRT1 SMAD3 SMAD4 SMAD7 SMARCA4 SNAI1 SNAI2 SOX10 SOX17 SOX2 SOX4 SOX6 SOX9 SP1 SP2 SP3 SP4 SPDEF SPI1 SREBF1 SREBF2 SRF SRY STAT1 STAT2 STAT3 STAT4 STAT5A STAT5B STAT6 TAL1 TBP TBX21 TCF3 TCF4 TCF7L2 TFAP2A TFAP2C TFAP4 TFCP2 TFDP1 TP53 TP63 TP73 TRERF1 TWIST1 TWIST2 USF1 USF2 VDR VHL WT1 WWTR1 XBP1 YBX1 YY1 ZBTB16 ZBTB7A ZEB1 ZEB2 ZFP36 ZNF148 ZNF382
Column: 41467_2023_39210_MOESM10_ESM.xlsx-myeloid_dendritic_cells-Pathway
Caption: and MYC targets, regulating cell cycle and proliferation, and their associated genes, e.g., PCNA, MKI**6**  Supplementary Dataset 6

Genes (272): ABL1 AHR APC APEX1 AR ARID3A ARNT ATF1 ATF2 ATF3 ATF4 ATF5 ATF6 ATM BCL6 BMAL1 BRCA1 BTF3 CDX1 CDX2 CEBPA CEBPB CEBPD CEBPE CEBPZ CIITA CLOCK CREB1 CREB5 CREBBP CREM CTCF CTNNB1 CUX1 DDIT3 DNMT1 DNMT3A E2F1 E2F3 E2F4 E2F6 EGR1 ELF1 ELK1 EP300 EPAS1 ERCC2 ERG ESR1 ESR2 ESRRA ETS1 ETS2 ETV4 EWSR1 EZH2 FLI1 FOS FOSL1 FOSL2 FOXA1 FOXA2 FOXD3 FOXF2 FOXM1 FOXO1 FOXO3 FOXO4 FOXP2 FOXP3 FOXQ1 GATA1 GATA2 GATA3 GATA4 GFI1 GLI1 GLI2 HDAC1 HDAC2 HDAC3 HDAC4 HDAC5 HDAC7 HDAC9 HDGF HES1 HIC1 HIF1A HIPK2 HIVEP2 HMGA1 HNF1A HNF4A HOXA1 HOXA10 HOXA9 HOXB7 HSF1 HSF2 IKBKB ILF3 ING1 ING4 IRF1 IRF2 IRF3 IRF7 IRF8 IRF9 JUN JUNB JUND KAT2B KLF10 KLF2 KLF4 KLF5 KLF6 KLF8 LEF1 LMO2 LMX1B MAF MAZ MBD1 MBD2 MECP2 MEF2A MEF2C MEF2D MEN1 MITF MSC MSX2 MTA1 MTF1 MYB MYBL2 MYC MYCN NANOG NCOR1 NF1 NFATC1 NFATC2 NFE2L2 NFIC NFIL3 NFKB1 NFKB2 NFKBIA NFYA NFYB NFYC NKX3-1 NPM1 NR0B2 NR1H4 NR1I2 NR2F1 NR2F2 NR3C1 NR3C2 NR4A1 NR5A1 NR5A2 NRF1 OTX2 PARP1 PAX2 PAX3 PAX5 PAX6 PAX8 PBX2 PGR PIAS1 PITX1 PML POU1F1 POU2F1 POU2F2 POU5F1 PPARA PPARD PPARG PPARGC1A PRDM1 PROX1 PTTG1 RARA RB1 RBMX REL RELA REST RFX1 RFX5 RFXANK RFXAP RUNX1 RUNX2 RUNX3 RXRA SALL4 SATB1 SF1 SFPQ SIRT1 SMAD3 SMAD4 SMAD7 SMARCA4 SNAI1 SNAI2 SOX10 SOX17 SOX2 SOX4 SOX6 SOX9 SP1 SP2 SP3 SP4 SPDEF SPI1 SREBF1 SREBF2 SRF SRY STAT1 STAT2 STAT3 STAT4 STAT5A STAT5B STAT6 TAL1 TBP TBX21 TCF3 TCF4 TCF7L2 TFAP2A TFAP2C TFAP4 TFCP2 TFDP1 TP53 TP63 TP73 TRERF1 TWIST1 TWIST2 USF1 USF2 VDR VHL WT1 WWTR1 XBP1 YBX1 YY1 ZBTB16 ZBTB7A ZEB1 ZEB2 ZFP36 ZNF148 ZNF382
Column: 41467_2023_39210_MOESM10_ESM.xlsx-nonclassical_monocytes-Pathway
Caption: and MYC targets, regulating cell cycle and proliferation, and their associated genes, e.g., PCNA, MKI**6**  Supplementary Dataset 6

Genes (266): ABL1 AHR APC APEX1 AR ARID3A ARNT ATF1 ATF2 ATF3 ATF4 ATF5 ATF6 ATM BCL6 BMAL1 BRCA1 BTF3 CDX1 CDX2 CEBPA CEBPB CEBPD CEBPE CEBPZ CIITA CLOCK CREB1 CREB5 CREBBP CREM CTCF CTNNB1 CUX1 DDIT3 DNMT1 DNMT3A E2F1 E2F3 E2F4 E2F6 EGR1 ELF1 ELK1 EP300 EPAS1 ERCC2 ERG ESR1 ESR2 ESRRA ETS1 ETS2 ETV4 EWSR1 EZH2 FLI1 FOS FOSL1 FOSL2 FOXA1 FOXA2 FOXD3 FOXF2 FOXM1 FOXO1 FOXO3 FOXO4 FOXP2 FOXP3 FOXQ1 GATA1 GATA2 GATA3 GATA4 GFI1 GLI1 GLI2 HDAC1 HDAC2 HDAC3 HDAC4 HDAC5 HDAC7 HDAC9 HDGF HES1 HIC1 HIF1A HIPK2 HIVEP2 HMGA1 HNF1A HNF4A HOXA1 HOXA10 HOXA9 HOXB7 HSF1 HSF2 IKBKB ILF3 ING1 ING4 IRF1 IRF2 IRF3 IRF7 IRF8 IRF9 JUN JUNB JUND KAT2B KLF10 KLF2 KLF4 KLF5 KLF6 KLF8 LEF1 LMO2 LMX1B MAF MAZ MBD1 MBD2 MECP2 MEF2A MEF2C MEF2D MEN1 MITF MSX2 MTA1 MTF1 MYB MYBL2 MYC MYCN NANOG NCOR1 NF1 NFATC1 NFATC2 NFE2L2 NFIC NFIL3 NFKB1 NFKB2 NFKBIA NFYA NFYB NFYC NKX3-1 NPM1 NR1H4 NR1I2 NR2F1 NR3C1 NR3C2 NR4A1 NR5A1 NRF1 OTX2 PARP1 PAX2 PAX3 PAX5 PAX6 PBX2 PGR PIAS1 PITX1 PML POU2F1 POU2F2 POU3F2 POU5F1 PPARA PPARD PPARG PRDM1 PROX1 PTTG1 RARA RB1 RBMX REL RELA REST RFX1 RFX5 RFXANK RFXAP RUNX1 RUNX2 RUNX3 RXRA SALL4 SATB1 SF1 SFPQ SIRT1 SMAD3 SMAD4 SMAD7 SMARCA4 SNAI1 SNAI2 SOX10 SOX17 SOX2 SOX4 SOX6 SOX9 SP1 SP2 SP3 SP4 SPDEF SPI1 SREBF1 SREBF2 SRF SRY STAT1 STAT2 STAT3 STAT4 STAT5A STAT5B STAT6 TAL1 TBP TBX21 TCF3 TCF4 TCF7L2 TFAP2A TFAP2C TFAP4 TFCP2 TFDP1 TP53 TP63 TP73 TRERF1 TWIST1 TWIST2 USF1 USF2 VDR VHL WT1 WWTR1 XBP1 YBX1 YY1 ZBTB16 ZBTB7A ZEB1 ZEB2 ZFP36 ZNF148 ZNF382
Column: 41467_2023_39210_MOESM10_ESM.xlsx-other-Pathway
Caption: and MYC targets, regulating cell cycle and proliferation, and their associated genes, e.g., PCNA, MKI**6**  Supplementary Dataset 6

Genes (47): ADGRE5 ALCAM ANXA1 APP CADM1 CCL5 CD22 CD6 CD69 CD99 CDH2 CLEC2B CLEC2D CNTN1 COL6A1 CXCL8 FLT3LG HLA-A HLA-B HLA-C HLA-DMA HLA-DMB HLA-DPA1 HLA-DPB1 HLA-DQA1 HLA-DQB1 HLA-DRA HLA-DRB1 HLA-DRB5 HLA-E HLA-F IL16 L1CAM LGALS9 MDK MIF MPZL1 NAMPT NCAM1 PECAM1 PTN PTPRC RETN SELL THBS1 THY1 TNFSF13B
Column: 41467_2023_39210_MOESM7_ESM.xlsx-Interactions-Unnamed_2
Caption: to BM cells, while communication from the microenvironment towards NB cells was marginal (Fig. **3**)  Supplementary Dataset 3

Genes (30): ACKR1 ALCAM CADM1 CAP1 CD22 CD34 CD36 CD4 CD44 CD47 CD55 CD6 CD74 CD8A CD99 CDH2 FLT3 FPR1 INSR KLRB1 L1CAM LRP1 MPZL1 NCAM1 NRCAM NUCLEOLIN PECAM1 PILRA PTPRC TNFRSF13C
Column: 41467_2023_39210_MOESM7_ESM.xlsx-Interactions-Unnamed_3
Caption: to BM cells, while communication from the microenvironment towards NB cells was marginal (Fig. **3**)  Supplementary Dataset 3

Genes (22): ADGRE5 ALCAM APP CD22 CD6 CD99 CHDH CRYGC FLT3 IL16 L1CAM MIF MPZ NAMPT NCAM1 PECAM1 PTN PTPRC SELL THBS1 THY1 TNFSF13B
Column: 41467_2023_39210_MOESM7_ESM.xlsx-Interactions-Unnamed_7
Caption: to BM cells, while communication from the microenvironment towards NB cells was marginal (Fig. **3**)  Supplementary Dataset 3

Genes (269): ABL1 AHR APC APEX1 AR ARID3A ARNT ATF1 ATF2 ATF3 ATF4 ATF5 ATF6 ATM BCL6 BMAL1 BRCA1 BTF3 CDX1 CDX2 CEBPA CEBPB CEBPD CEBPE CEBPZ CIITA CLOCK CREB1 CREB5 CREBBP CREM CTCF CTNNB1 CUX1 DDIT3 DNMT1 DNMT3A E2F1 E2F3 E2F4 E2F6 EGR1 ELF1 ELK1 EP300 EPAS1 ERCC2 ERG ESR1 ESR2 ESRRA ETS1 ETS2 ETV4 EWSR1 EZH2 FLI1 FOS FOSL1 FOSL2 FOXA1 FOXA2 FOXD3 FOXF2 FOXM1 FOXO1 FOXO3 FOXO4 FOXP3 FOXQ1 GATA1 GATA2 GATA3 GATA4 GFI1 GLI1 GLI2 HDAC1 HDAC2 HDAC3 HDAC4 HDAC5 HDAC7 HDAC9 HDGF HES1 HIC1 HIF1A HIPK2 HIVEP2 HMGA1 HNF1A HNF4A HOXA1 HOXA10 HOXA9 HOXB7 HSF1 HSF2 IKBKB ILF3 ING1 ING4 IRF1 IRF2 IRF3 IRF7 IRF8 IRF9 JUN JUNB JUND KAT2B KLF10 KLF2 KLF4 KLF5 KLF6 KLF8 LEF1 LMO2 LMX1B MAF MAZ MBD1 MBD2 MECP2 MEF2A MEF2C MEF2D MEN1 MITF MSC MSX2 MTA1 MTF1 MYB MYBL2 MYC MYCN NANOG NCOA3 NF1 NFATC1 NFATC2 NFE2L2 NFIC NFIL3 NFKB1 NFKB2 NFKBIA NFYA NFYB NFYC NKX3-1 NPM1 NR0B2 NR1H4 NR1I2 NR2F1 NR2F2 NR3C1 NR3C2 NR4A1 NR5A1 NRF1 OTX2 PARP1 PAX2 PAX3 PAX5 PAX6 PAX8 PBX2 PGR PIAS1 PITX1 PITX2 PML POU2F1 POU2F2 POU5F1 PPARA PPARD PPARG PRDM1 PROX1 PTTG1 RARA RB1 RBMX REL RELA REST RFX1 RFX5 RFXANK RFXAP RUNX1 RUNX2 RUNX3 RXRA SALL4 SATB1 SF1 SFPQ SIRT1 SMAD3 SMAD4 SMAD7 SMARCA4 SNAI1 SNAI2 SOX10 SOX17 SOX2 SOX4 SOX6 SOX9 SP1 SP2 SP3 SP4 SPDEF SPI1 SREBF1 SREBF2 SRF SRY STAT1 STAT2 STAT3 STAT4 STAT5A STAT5B STAT6 TAL1 TBP TBX21 TCF3 TCF4 TCF7L2 TFAP2A TFAP2C TFAP4 TFCP2 TFDP1 TP53 TP63 TP73 TRERF1 TWIST1 TWIST2 USF1 USF2 VDR VHL WT1 WWTR1 XBP1 YBX1 YY1 ZBTB16 ZBTB7A ZEB1 ZEB2 ZFP36 ZNF148 ZNF382
Column: 41467_2023_39210_MOESM9_ESM.xlsx-B_cell-Unnamed_2
Caption: and epithelial to mesenchymal transition signatures (Fig. 4c, d, Supplementary Fig. 4c, Supplementary Data **5**)  Supplementary Dataset 5

Genes (271): ABL1 AHR APC APEX1 AR ARID3A ARNT ATF1 ATF2 ATF3 ATF4 ATF5 ATF6 ATM BCL6 BMAL1 BRCA1 BTF3 CDX1 CDX2 CEBPA CEBPB CEBPD CEBPE CEBPZ CIITA CLOCK CREB1 CREB5 CREBBP CREM CTCF CTNNB1 CUX1 DDIT3 DNMT1 DNMT3A E2F1 E2F3 E2F4 E2F6 EGR1 ELF1 ELF3 ELK1 EP300 EPAS1 ERCC2 ERG ESR1 ESR2 ESRRA ETS1 ETS2 ETV4 EWSR1 EZH2 FLI1 FOS FOSL1 FOSL2 FOXA1 FOXA2 FOXF2 FOXM1 FOXO1 FOXO3 FOXO4 FOXP3 FOXQ1 GATA1 GATA2 GATA3 GATA4 GFI1 GLI1 GLI2 HDAC1 HDAC2 HDAC3 HDAC4 HDAC5 HDAC7 HDAC9 HDGF HES1 HIC1 HIF1A HIPK2 HIVEP2 HMGA1 HNF1A HNF4A HOXA1 HOXA10 HOXA9 HOXB7 HSF1 HSF2 IKBKB ILF3 ING1 ING4 IRF1 IRF2 IRF3 IRF7 IRF8 IRF9 JUN JUNB JUND KAT2B KLF10 KLF2 KLF4 KLF5 KLF6 KLF8 LEF1 LMO2 LMX1B MAF MAZ MBD1 MBD2 MECP2 MEF2A MEF2C MEF2D MEN1 MITF MSC MSX2 MTA1 MTF1 MYB MYBL2 MYC MYCN MZF1 NANOG NCOA3 NCOR1 NF1 NFATC1 NFATC2 NFE2L2 NFIC NFIL3 NFKB1 NFKB2 NFKBIA NFYA NFYB NFYC NKX3-1 NPM1 NR0B1 NR0B2 NR1H4 NR1I2 NR2F1 NR2F2 NR3C1 NR3C2 NR4A1 NR5A1 NR5A2 NRF1 OTX2 PARP1 PAX2 PAX3 PAX5 PAX6 PAX8 PBX2 PGR PIAS1 PITX1 PML POU2F1 POU2F2 POU5F1 PPARA PPARD PPARG PPARGC1A PRDM1 PROX1 PTTG1 RARA RB1 RBMX REL RELA REST RFX1 RFX5 RFXANK RFXAP RUNX1 RUNX2 RUNX3 RXRA SALL4 SATB1 SF1 SFPQ SIRT1 SMAD3 SMAD4 SMAD7 SMARCA4 SNAI1 SNAI2 SOX10 SOX17 SOX2 SOX4 SOX6 SOX9 SP1 SP2 SP3 SP4 SPDEF SPI1 SREBF1 SREBF2 SRF SRY STAT1 STAT2 STAT3 STAT4 STAT5A STAT5B STAT6 TAL1 TBP TBX21 TCF3 TCF4 TCF7L2 TFAP2A TFAP4 TFCP2 TFDP1 TP53 TP63 TP73 TWIST1 TWIST2 USF1 USF2 VDR VHL WT1 WWTR1 XBP1 YBX1 YY1 ZBTB16 ZBTB7A ZEB1 ZEB2 ZFP36 ZNF148 ZNF382
Column: 41467_2023_39210_MOESM9_ESM.xlsx-erythroid_lineage_cell-Pathway
Caption: and epithelial to mesenchymal transition signatures (Fig. 4c, d, Supplementary Fig. 4c, Supplementary Data **5**)  Supplementary Dataset 5

Genes (274): ABL1 AHR APC APEX1 AR ARID3A ARNT ATF1 ATF2 ATF3 ATF4 ATF5 ATF6 ATM BCL6 BMAL1 BRCA1 BTF3 CDX1 CDX2 CEBPA CEBPB CEBPD CEBPE CEBPZ CIITA CLOCK CREB1 CREB5 CREBBP CREM CTCF CTNNB1 CUX1 DDIT3 DNMT1 DNMT3A E2F1 E2F3 E2F4 E2F6 EGR1 ELF1 ELK1 EP300 EPAS1 ERCC2 ERG ESR1 ESR2 ESRRA ETS1 ETS2 ETV4 EWSR1 EZH2 FLI1 FOS FOSL1 FOSL2 FOXA1 FOXA2 FOXD3 FOXF2 FOXM1 FOXO1 FOXO3 FOXO4 FOXP2 FOXP3 FOXQ1 GATA1 GATA2 GATA3 GATA4 GATA6 GFI1 GLI1 GLI2 HDAC1 HDAC2 HDAC3 HDAC4 HDAC5 HDAC7 HDAC9 HDGF HES1 HEY1 HIC1 HIF1A HIPK2 HIVEP2 HMGA1 HNF1A HNF4A HOXA1 HOXA10 HOXA9 HOXB7 HSF1 HSF2 IKBKB ILF3 ING1 ING4 IRF1 IRF2 IRF3 IRF7 IRF8 IRF9 JUN JUNB JUND KAT2B KLF10 KLF2 KLF4 KLF5 KLF6 KLF8 LEF1 LMO2 LMX1B MAF MAZ MBD1 MBD2 MECP2 MEF2A MEF2C MEF2D MEN1 MITF MSC MSX2 MTA1 MTF1 MYB MYBL2 MYC MYCN MZF1 NANOG NCOA3 NF1 NFATC1 NFATC2 NFE2L2 NFIC NFIL3 NFKB1 NFKB2 NFKBIA NFYA NFYB NFYC NKX3-1 NPM1 NR0B1 NR0B2 NR1H4 NR1I2 NR2F1 NR2F2 NR3C1 NR3C2 NR4A1 NR5A1 NRF1 OTX2 PARP1 PAX2 PAX3 PAX5 PAX6 PAX8 PBX2 PGR PIAS1 PITX1 PITX2 PML POU2F1 POU2F2 POU5F1 PPARA PPARD PPARG PRDM1 PROX1 PTTG1 RARA RB1 RBMX REL RELA REST RFX1 RFX5 RFXANK RFXAP RUNX1 RUNX2 RUNX3 RXRA SALL4 SATB1 SF1 SFPQ SIRT1 SMAD3 SMAD4 SMAD7 SMARCA4 SNAI1 SNAI2 SOX10 SOX17 SOX2 SOX4 SOX6 SOX9 SP1 SP2 SP3 SP4 SPDEF SPI1 SREBF1 SREBF2 SRF SRY STAT1 STAT2 STAT3 STAT4 STAT5A STAT5B STAT6 TAL1 TBP TBX21 TCF3 TCF4 TCF7L2 TFAP2A TFAP2C TFAP4 TFCP2 TFDP1 TP53 TP63 TP73 TRERF1 TWIST1 TWIST2 USF1 USF2 VDR VHL WT1 WWTR1 XBP1 YBX1 YY1 ZBTB16 ZBTB7A ZEB1 ZEB2 ZFP36 ZNF148 ZNF382
Column: 41467_2023_39210_MOESM9_ESM.xlsx-hematopoietic_precursor_cell-Pathway
Caption: and epithelial to mesenchymal transition signatures (Fig. 4c, d, Supplementary Fig. 4c, Supplementary Data **5**)  Supplementary Dataset 5

Genes (274): ABL1 AHR APC APEX1 AR ARID3A ARNT ATF1 ATF2 ATF3 ATF4 ATF5 ATF6 ATM BCL6 BMAL1 BRCA1 BTF3 CDX1 CDX2 CEBPA CEBPB CEBPD CEBPE CEBPZ CIITA CLOCK CREB1 CREB5 CREBBP CREM CTCF CTNNB1 CUX1 DDIT3 DNMT1 DNMT3A E2F1 E2F3 E2F4 E2F6 EGR1 ELF1 ELK1 EP300 EPAS1 ERCC2 ERG ESR1 ESR2 ESRRA ETS1 ETS2 ETV4 EWSR1 EZH2 FLI1 FOS FOSL1 FOSL2 FOXA1 FOXA2 FOXD3 FOXF2 FOXM1 FOXO1 FOXO3 FOXO4 FOXP2 FOXP3 FOXQ1 GATA1 GATA2 GATA3 GATA4 GFI1 GLI1 GLI2 HDAC1 HDAC2 HDAC3 HDAC4 HDAC5 HDAC7 HDAC9 HDGF HES1 HIC1 HIF1A HIPK2 HIVEP2 HMGA1 HNF1A HNF4A HOXA1 HOXA10 HOXA9 HOXB7 HSF1 HSF2 IKBKB ILF3 ING1 ING4 IRF1 IRF2 IRF3 IRF7 IRF8 IRF9 JUN JUNB JUND KAT2B KLF10 KLF2 KLF4 KLF5 KLF6 KLF8 LEF1 LMO2 LMX1B MAF MAZ MBD1 MBD2 MECP2 MEF2A MEF2C MEF2D MEN1 MITF MSC MSX2 MTA1 MTF1 MYB MYBL2 MYC MYCN MZF1 NANOG NCOA3 NCOR1 NF1 NFATC1 NFATC2 NFE2L2 NFIC NFIL3 NFKB1 NFKB2 NFKBIA NFYA NFYB NFYC NKX3-1 NPM1 NR0B2 NR1H4 NR1I2 NR2F1 NR2F2 NR3C1 NR3C2 NR4A1 NR5A1 NRF1 OTX2 PARP1 PAX2 PAX3 PAX5 PAX6 PAX8 PBX2 PGR PIAS1 PITX1 PITX2 PML POU1F1 POU2F1 POU2F2 POU5F1 PPARA PPARD PPARG PPARGC1A PRDM1 PROX1 PTTG1 RARA RB1 RBMX REL RELA REST RFX1 RFX5 RFXANK RFXAP RUNX1 RUNX2 RUNX3 RXRA SALL4 SATB1 SF1 SFPQ SIRT1 SMAD3 SMAD4 SMAD7 SMARCA4 SNAI1 SNAI2 SOX10 SOX17 SOX2 SOX4 SOX6 SOX9 SP1 SP2 SP3 SP4 SPDEF SPI1 SREBF1 SREBF2 SRF SRY STAT1 STAT2 STAT3 STAT4 STAT5A STAT5B STAT6 TAL1 TBP TBX21 TCF3 TCF4 TCF7L2 TFAP2A TFAP2C TFAP4 TFCP2 TFDP1 TP53 TP63 TP73 TRERF1 TWIST1 TWIST2 USF1 USF2 VDR VHL WT1 WWTR1 XBP1 YBX1 YY1 ZBTB16 ZBTB7A ZEB1 ZEB2 ZFP36 ZNF148 ZNF382
Column: 41467_2023_39210_MOESM9_ESM.xlsx-myeloid_cell-Pathway
Caption: and epithelial to mesenchymal transition signatures (Fig. 4c, d, Supplementary Fig. 4c, Supplementary Data **5**)  Supplementary Dataset 5

Genes (262): ABL1 AHR APC APEX1 AR ARID3A ARNT ATF1 ATF2 ATF3 ATF4 ATF5 ATF6 ATM BCL6 BMAL1 BRCA1 BTF3 CDX1 CDX2 CEBPA CEBPB CEBPD CEBPZ CIITA CLOCK CREB1 CREB5 CREBBP CREM CTCF CTNNB1 CUX1 DDIT3 DNMT1 DNMT3A E2F1 E2F3 E2F4 E2F6 EGR1 EGR2 ELK1 EP300 EPAS1 ERCC2 ERG ESR1 ESR2 ESRRA ETS1 ETS2 ETV4 EWSR1 EZH2 FLI1 FOS FOSL1 FOSL2 FOXA1 FOXA2 FOXD3 FOXF2 FOXM1 FOXO1 FOXO3 FOXO4 FOXP3 GATA1 GATA3 GATA4 GFI1 GLI1 GLI2 HDAC1 HDAC2 HDAC3 HDAC4 HDAC5 HDAC7 HDAC9 HDGF HES1 HIC1 HIF1A HIPK2 HIVEP2 HMGA1 HNF1A HNF4A HOXA1 HOXA10 HOXA9 HOXB7 HSF1 HSF2 IKBKB ILF3 ING1 ING4 IRF1 IRF2 IRF3 IRF7 IRF8 IRF9 JUN JUNB JUND KAT2B KLF10 KLF2 KLF4 KLF5 KLF6 KLF8 LEF1 LMO2 LMX1B MAF MAZ MBD1 MBD2 MECP2 MEF2A MEF2C MEF2D MEN1 MITF MSC MSX2 MTA1 MTF1 MYB MYBL2 MYC MYCN MZF1 NANOG NCOA3 NF1 NFATC1 NFATC2 NFE2L2 NFIC NFIL3 NFKB1 NFKB2 NFKBIA NFYA NFYB NFYC NKX3-1 NPM1 NR1H4 NR1I2 NR2F1 NR3C1 NR3C2 NR4A1 NR5A1 NRF1 PARP1 PAX2 PAX3 PAX5 PAX6 PAX8 PBX2 PGR PIAS1 PITX1 PITX2 PML POU2F1 POU2F2 POU5F1 PPARA PPARD PPARG PRDM1 PROX1 PTTG1 RARA RB1 RBMX REL RELA REST RFX1 RFX5 RFXANK RFXAP RUNX1 RUNX2 RUNX3 RXRA SALL4 SATB1 SF1 SFPQ SIRT1 SMAD3 SMAD4 SMAD7 SMARCA4 SNAI1 SNAI2 SOX10 SOX17 SOX2 SOX4 SOX6 SOX9 SP1 SP2 SP3 SP4 SPDEF SPI1 SREBF1 SREBF2 SRF SRY STAT1 STAT2 STAT3 STAT4 STAT5A STAT5B STAT6 TAL1 TBP TBX21 TCF3 TCF4 TCF7L2 TFAP2A TFAP4 TFCP2 TFDP1 TP53 TP63 TP73 TWIST1 TWIST2 USF1 USF2 VDR VHL WT1 WWTR1 XBP1 YBX1 YY1 ZBTB16 ZBTB7A ZEB1 ZEB2 ZFP36 ZNF148 ZNF382
Column: 41467_2023_39210_MOESM9_ESM.xlsx-natural_killer_cell-Pathway
Caption: and epithelial to mesenchymal transition signatures (Fig. 4c, d, Supplementary Fig. 4c, Supplementary Data **5**)  Supplementary Dataset 5

Genes (275): ABL1 AHR APC APEX1 AR ARID3A ARNT ASCL1 ATF1 ATF2 ATF3 ATF4 ATF5 ATF6 ATM BCL6 BMAL1 BRCA1 BTF3 CDX1 CDX2 CEBPA CEBPB CEBPD CEBPE CEBPZ CIITA CLOCK CREB1 CREB5 CREBBP CREM CTCF CTNNB1 CUX1 DDIT3 DNMT1 DNMT3A E2F1 E2F3 E2F4 E2F6 EGR1 EGR2 ELF1 ELF3 ELK1 EP300 EPAS1 ERCC2 ERG ESR1 ESR2 ESRRA ETS1 ETS2 ETV4 EWSR1 EZH2 FLI1 FOS FOSL1 FOSL2 FOXA1 FOXA2 FOXD3 FOXF2 FOXM1 FOXO1 FOXO3 FOXO4 FOXP2 FOXP3 FOXQ1 GATA1 GATA2 GATA3 GATA4 GFI1 GLI1 GLI2 HDAC1 HDAC2 HDAC3 HDAC4 HDAC5 HDAC7 HDAC9 HDGF HES1 HEY1 HIC1 HIF1A HIPK2 HIVEP2 HMGA1 HNF1A HNF4A HOXA1 HOXA10 HOXA9 HOXB7 HSF1 HSF2 IKBKB ILF3 ING1 ING4 IRF1 IRF2 IRF3 IRF7 IRF8 IRF9 JUN JUNB JUND KAT2B KLF10 KLF2 KLF4 KLF5 KLF6 KLF8 LEF1 LMO2 LMX1B MAZ MBD1 MBD2 MECP2 MEF2A MEF2C MEF2D MEN1 MITF MSC MSX2 MTA1 MTF1 MYB MYBL2 MYC MYCN MZF1 NANOG NCOA3 NCOR1 NF1 NFATC1 NFATC2 NFE2L2 NFIC NFIL3 NFKB1 NFKB2 NFKBIA NFYA NFYB NFYC NKX3-1 NPM1 NR0B1 NR0B2 NR1H4 NR1I2 NR2F1 NR2F2 NR3C1 NR3C2 NR4A1 NR5A1 NR5A2 NRF1 OTX2 PARP1 PAX2 PAX3 PAX5 PAX6 PAX8 PBX2 PGR PIAS1 PITX1 PML POU2F1 POU2F2 POU3F2 POU5F1 PPARA PPARD PPARG PPARGC1A PRDM1 PROX1 PTTG1 RARA RB1 RBMX REL RELA REST RFX1 RFX5 RUNX1 RUNX2 RUNX3 RXRA SALL4 SATB1 SF1 SFPQ SIRT1 SMAD3 SMAD4 SMAD7 SMARCA4 SNAI1 SNAI2 SOX10 SOX17 SOX2 SOX4 SOX6 SOX9 SP1 SP2 SP3 SP4 SPDEF SPI1 SREBF1 SREBF2 SRF SRY STAT1 STAT2 STAT3 STAT4 STAT5A STAT5B STAT6 TAL1 TBP TBX21 TCF3 TCF4 TCF7L2 TFAP2A TFAP2C TFAP4 TFCP2 TFDP1 TP53 TP63 TP73 TWIST1 TWIST2 USF1 USF2 VDR VHL WT1 WWTR1 XBP1 YBX1 YY1 ZBTB16 ZBTB7A ZEB1 ZEB2 ZFP36 ZNF148 ZNF382
Column: 41467_2023_39210_MOESM9_ESM.xlsx-neuroblastoma_cell-Pathway
Caption: and epithelial to mesenchymal transition signatures (Fig. 4c, d, Supplementary Fig. 4c, Supplementary Data **5**)  Supplementary Dataset 5

Genes (270): ABL1 AHR APC APEX1 AR ARID3A ARNT ATF1 ATF2 ATF3 ATF4 ATF5 ATF6 ATM BCL6 BMAL1 BRCA1 BTF3 CDX1 CDX2 CEBPA CEBPB CEBPD CEBPE CEBPZ CIITA CLOCK CREB1 CREB5 CREBBP CREM CTCF CTNNB1 CUX1 DDIT3 DNMT1 DNMT3A E2F1 E2F3 E2F4 E2F6 EGR1 ELF1 ELK1 EP300 EPAS1 ERCC2 ERG ESR1 ESR2 ESRRA ETS1 ETS2 ETV4 EWSR1 EZH2 FLI1 FOS FOSL1 FOSL2 FOXA1 FOXA2 FOXD3 FOXF2 FOXM1 FOXO1 FOXO3 FOXO4 FOXP2 FOXP3 FOXQ1 GATA1 GATA2 GATA3 GATA4 GATA6 GFI1 GLI1 GLI2 HDAC1 HDAC2 HDAC3 HDAC4 HDAC5 HDAC7 HDAC9 HDGF HES1 HIC1 HIF1A HIPK2 HIVEP2 HMGA1 HNF1A HNF4A HOXA1 HOXA10 HOXA9 HOXB7 HSF1 HSF2 IKBKB ILF3 ING1 ING4 IRF1 IRF2 IRF3 IRF7 IRF8 IRF9 JUN JUNB JUND KAT2B KLF10 KLF2 KLF4 KLF5 KLF6 KLF8 LEF1 LMO2 LMX1B MAF MAZ MBD1 MBD2 MECP2 MEF2A MEF2C MEF2D MEN1 MITF MSC MSX2 MTA1 MTF1 MYB MYBL2 MYC MYCN MZF1 NANOG NCOA3 NF1 NFATC1 NFATC2 NFE2L2 NFIC NFIL3 NFKB1 NFKB2 NFKBIA NFYA NFYB NFYC NKX3-1 NPM1 NR1H4 NR1I2 NR2F1 NR2F2 NR3C1 NR3C2 NR4A1 NR5A1 NRF1 OTX2 PARP1 PAX2 PAX3 PAX5 PAX6 PAX8 PBX2 PGR PIAS1 PITX1 PML POU2F1 POU2F2 POU5F1 PPARA PPARD PPARG PPARGC1A PRDM1 PROX1 PTTG1 RARA RB1 RBMX REL RELA REST RFX1 RFX5 RFXANK RFXAP RUNX1 RUNX3 RXRA SALL4 SATB1 SF1 SFPQ SIRT1 SMAD3 SMAD4 SMAD7 SMARCA4 SNAI1 SNAI2 SOX10 SOX17 SOX2 SOX4 SOX6 SOX9 SP1 SP2 SP3 SP4 SPDEF SPI1 SREBF1 SREBF2 SRF SRY STAT1 STAT2 STAT3 STAT4 STAT5A STAT5B STAT6 TAL1 TBP TBX21 TCF3 TCF4 TCF7L2 TFAP2A TFAP2C TFAP4 TFCP2 TFDP1 TP53 TP63 TP73 TRERF1 TWIST1 TWIST2 USF1 USF2 VDR VHL WT1 WWTR1 XBP1 YBX1 YY1 ZBTB16 ZBTB7A ZEB1 ZEB2 ZFP36 ZNF148 ZNF382
Column: 41467_2023_39210_MOESM9_ESM.xlsx-plasmacytoid_dendritic_cell-Pathway
Caption: and epithelial to mesenchymal transition signatures (Fig. 4c, d, Supplementary Fig. 4c, Supplementary Data **5**)  Supplementary Dataset 5

Genes (265): ABL1 AHR APC APEX1 AR ARID3A ARNT ATF1 ATF2 ATF3 ATF4 ATF5 ATF6 ATM BCL6 BMAL1 BRCA1 BTF3 CDX1 CDX2 CEBPA CEBPB CEBPD CEBPE CEBPZ CIITA CLOCK CREB1 CREB5 CREBBP CREM CTCF CTNNB1 CUX1 DDIT3 DNMT1 DNMT3A E2F1 E2F3 E2F4 E2F6 EGR1 ELF1 ELK1 EP300 EPAS1 ERCC2 ERG ESR1 ESR2 ESRRA ETS1 ETS2 ETV4 EWSR1 EZH2 FLI1 FOS FOSL1 FOSL2 FOXA1 FOXA2 FOXD3 FOXF2 FOXM1 FOXO1 FOXO3 FOXO4 FOXP3 GATA1 GATA2 GATA3 GATA4 GFI1 GLI1 GLI2 HDAC1 HDAC2 HDAC3 HDAC4 HDAC5 HDAC7 HDAC9 HDGF HES1 HIC1 HIF1A HIPK2 HIVEP2 HMGA1 HNF1A HNF4A HOXA1 HOXA10 HOXA9 HOXB7 HSF1 HSF2 IKBKB ILF3 ING1 ING4 IRF1 IRF2 IRF3 IRF7 IRF8 IRF9 JUN JUNB JUND KAT2B KLF10 KLF2 KLF4 KLF5 KLF6 KLF8 LEF1 LMO2 LMX1B MAF MAZ MBD1 MBD2 MECP2 MEF2A MEF2C MEF2D MEN1 MITF MSC MSX2 MTA1 MTF1 MYB MYBL2 MYC MYCN MZF1 NANOG NCOA3 NF1 NFATC1 NFATC2 NFE2L2 NFIC NFIL3 NFKB1 NFKB2 NFKBIA NFYA NFYB NFYC NKX3-1 NPM1 NR1H4 NR1I2 NR2F1 NR3C1 NR3C2 NR4A1 NR5A1 NRF1 OTX2 PARP1 PAX2 PAX3 PAX5 PAX6 PBX2 PGR PIAS1 PITX1 PITX2 PML POU2F1 POU2F2 POU5F1 PPARA PPARD PPARG PRDM1 PROX1 PTTG1 RARA RB1 RBMX REL RELA REST RFX1 RFX5 RFXANK RFXAP RUNX1 RUNX2 RUNX3 RXRA SALL4 SATB1 SF1 SFPQ SIRT1 SMAD3 SMAD4 SMAD7 SMARCA4 SNAI1 SNAI2 SOX10 SOX17 SOX2 SOX4 SOX6 SOX9 SP1 SP2 SP3 SP4 SPDEF SPI1 SREBF1 SREBF2 SRF SRY STAT1 STAT2 STAT3 STAT4 STAT5A STAT5B STAT6 TAL1 TBP TBX21 TCF3 TCF4 TCF7L2 TFAP2A TFAP4 TFCP2 TFDP1 TP53 TP63 TP73 TRERF1 TWIST1 TWIST2 USF1 USF2 VDR VHL WT1 WWTR1 XBP1 YBX1 YY1 ZBTB16 ZBTB7A ZEB1 ZEB2 ZFP36 ZNF148 ZNF382
Column: 41467_2023_39210_MOESM9_ESM.xlsx-T_cell-Pathway
Caption: and epithelial to mesenchymal transition signatures (Fig. 4c, d, Supplementary Fig. 4c, Supplementary Data **5**)  Supplementary Dataset 5

Genes (16): B4GALNT1 CD34 CD36 CHGA CHGB DBH FCGR2A GATA2 GYPA L1CAM MYCN NCAM1 PHOX2A PHOX2B SYP TH
Column: 41467_2023_Article_39210.pdf-3-TFRC

Paper: PMC10293285
